Paper: PMC5417364 (part 1 of 4)
Gene lists read by software from the paper's tables and supplementary files (Rummagene). Names were converted to human gene symbols, whatever the organism studied; row order is not kept.

Column: npjgenmed201620-s8.xls-Genes_with_isoform_change_tf_wt-Genes_with_different_major_isoforms_in_Tumor_Free_and_With_Tumor_samples; npjgenmed201620-s9.xls-Genes_with_isoform_change_tf_wt-Genes_with_different_major_isoforms_in_Tumor_Free_and_With_Tumor_samples
Caption: Click here for additional data file
Genes (1924): RAB11FIP3, BRD2, SKIC8, ETFBKMT, MRPL24, PAM16, SUB1, UQCRH, BAX, ZBTB45, MRPL9, PHPT1, EXOSC3, SYNE4, OXNAD1, IDO1, ZNF668, CCAR2, RBM17, CSNK1A1, PTPN6, ANXA7, FOXJ3, PSMG1, PPP2CA, CDK5RAP3, HLA-G, MGAT4B, NBEAL2, RBIS, SAA1, POU5F1, KPNA4, LYRM4, SERF1A, SLC26A6, DNMT1, CPT1C, MPHOSPH9, DENND3, SPINK2, YIPF5, RBM6, TTI2, GPBP1L1, TPRA1, KDM7A, CDK7, TMBIM6, SLC2A11, CPM, MBD2, SLCO2B1, MTERF4, C4A, SAXO6, GAPVD1, HNRNPA1, USP19, FRRS1, FANK1, DNAJC7, RINT1, RBM18, TRAPPC14, HSPG2, BABAM1, GRK4, FPR2, SLC1A5, CCT7, DSC3, ICOSLG, GIN1, TMIGD1, ZNF559, GTF3C1, L3HYPDH, ANAPC5, OLA1, DRC8, HOPX, HS3ST2, AGO2, HAUS7, CAPG, TBC1D1, USP40, SNRPF, METTL22, MAP3K14, CD33, ADGRE2, RACK1, DIP2A, MCMBP, SYNGR1, HDHD2, SIGIRR, INSC, MED27, SMARCD1, ECHDC2, TNFSF13, CYP7B1, EPRS1, PLEKHG6, PTPN3, GMPPA, UBE2Q1, GON4L, SCAF11, CAPN9, USP28, PAXIP1, CCNL1, TPD52, METTL1, ARHGEF28, DNAJA1, TBL3, SARS2, ANXA4, ETFRF1, RUVBL2, IFNAR2, MT2A, MED8, SH2B1, ZNG1B, REEP5, SLC41A1, LENG8, TARBP1, NME3, APIP, TPD52L1, POU6F1, ACIN1, UIMC1, SLC15A3, EGFL8, ZNF12, PTGER3, NOLC1, ARMC10, TBXA2R, C8orf33, HEXIM2, NHERF4, CEP128, MUC5B, PEX2, CCAR1, EIF2A, MT1F, DMXL2, UFSP2, FAM178B, HLA-F, CCS, ARHGEF40, GIPC1, HLA-DQB2, C8orf82, VNN2, ARHGEF1, NPM2, PRR14, EML3, OPCML, KATNBL1, ARHGAP4, ABHD17A, NPAS2, LST1, MICOS10, FRMD4B, AKTIP, ELMO2, NRXN3, NDUFA7, MARCHF5, IST1, GOLGB1, ALDH3B2, ARHGAP30, QTRT1, SNAP47, TAF13, ACSL3, SH3BP2, KLK1, PSMB5, SEC11A, MMS19, LYRM1, GLYR1, AMZ2, BRD7, NSMF, UQCRC1, TJP3, RAB19, TPT1, APOC2, DHX57, LRRC32, MEIS2, FGFR1OP2, FNTA, CGRRF1, TBCB, CCDC14, VPS28, GDPD3, PCSK6, ACTL6A, PHAX, COX7A2, SNX24, EOGT, SLC25A17, ADD1, TIMM9, WDR53, SH3RF2, MOCOS, PTPN4, PRIMPOL, SPAG5, KLHL22, TSR1, PPP1R14B, RNF2, ZRANB3, ANKRD9, PRKAR1B, DORIP1, TOP6BL, PHLDB2, XRCC6, MIPOL1, MRPS18C, TMEM117, PIK3R3, ZNF558, L3MBTL4, AKR1E2, RPSA, NEDD8-MDP1, PIP5K1A, AAGAB, RIPOR3, KBTBD3, TCF3, PIDD1, POR, BSCL2, OSBPL5, RGN, WASHC3, MRTFA, POLR3B, CHEK1, RARRES1, MRPL13, SLMAP, PPARA, PODXL, KIF20B, SLC30A5, C1R, LRRC75A, POLR2I, NPM3, PHF12, PCDHB12, MTRR, RPTOR, GRSF1, PDHA1, ADH5, DNAJB6, RAD23A, ZG16B, ZNF800, SLAMF7, DRAP1, WDR90, SHFL, APMAP, CAD, PREPL, ATRIP, AP2S1, PLA2G4F, TPM1, BORCS7, CASZ1, MRPL2, PTK7, ATP6V0A1, PIEZO1, SRSF11, PLCH2, SRPK3, ANKRD17, CCDC51, ZNF138, ZBTB38, SLC46A1, RPL14, SPG11, TM7SF2, DDX60, PHYKPL, PABPC4, ZWINT, PTOV1, LDLRAD4, TUT4, SCAF4, AMFR, CFL2, MTURN, TLE3, ARFIP2, NIPSNAP3B, WASF3, DGLUCY, ABLIM1, BCL2A1, VPS72, LTK, ZNF236, OTOP2, RPA3, ARAP1, C6orf136, AFG1L, TMEM120A, L1CAM, PFKM, CCM2, RAD50, LPAR1, EIF4A2, RXYLT1, RAD52, MAP7D3, C19orf53, RNASEH2C, HRAS, MYO1B, ZNF200, TOP3A, MANEAL, TCEAL4, PPP1R14A, PML, LARGE2, IFT122, NRL, TJP1, MRPL1, CDK5, CST3, FUT8, ST3GAL3, PAPSS2, DIDO1, CHMP1A, INF2, PRUNE1, SDC2, TBC1D31, STUB1, TMEM44, BIVM, EXO1, GZMB, NLRC5, TMEM220, ITGB1BP1, ZNF286A, SAP18, C16orf95, NRXN2, ZNF598, CALCOCO2, DTNB, PLA2G6, HBS1L, ITK, FANCA, MYO9B, USP36, ZNG1E, DFFB, PPP1R26, GOLM1, RB1CC1, DGKZ, SRPRB, ERCC2, WRN, SLC12A6, ANXA11, TDRD7, SELENOW, POLD1, NBAS, LIPA, FAIM2, HS3ST1, URGCP, NUP62CL, MTM1, MRI1, JOSD2, LHX6, BLTP3B, ZFAT, TRIM13, RUFY3, NIFK, DOK1, TP53BP1, WDR12, ZSCAN9, ADAT3, EVA1A, DACT3, PDCD6IP, CWC15, NDUFB5, CHD8, KLHL9, VPS51, ZNF276, SHTN1, RFTN2, CCDC146, ESCO1, TAFAZZIN, RASL11B, TNPO3, IGFLR1, HAUS8, ULK3, FAM110A, SMAD6, PITX2, NAPRT, SLC25A14, ARL5A, SUMO2, GLOD4, EXOC8, DCN, DRAM2, ME2, DEPDC5, ACADVL, PPP2R5D, DUSP15, APOBEC3G, SLC39A10, NUP98, NUMA1, ZFAND2B, AQP7, BCL11A, DNAJC4, MRPL23, SYTL2, POLA1, PSMC4, BRICD5, MIF, ERCC1, NARS2, S100A13, TSEN15, SFI1, ICA1, PABPC1, RPL17, ASGR1, CDC50B, ARHGDIG, TERF2, LMBRD1, FBXL16, NXPE3, ZNF487, RGL3, TAC1, CLEC16A, TPR, PLXDC2, SGSM2, CHCHD5, MAMLD1, UBA5, RIC8B, FAM169A, FAM229A, MLH1, CEP131, DENND5A, FBXO16, CLIC1, DDX11, MRPL38, ZNF17, EIF3L, APLP2, EZR, CEP120, FUT6, ODF2L, SLAMF9, YAF2, CAPN3, COX7C, ABCF3, DCAF6, UGDH, PLEKHA4, PLAC8, KDM5D, ZNF461, ZNF335, LMNA, B4GALNT4, ZNF37A, MCM8, TARS3, UBA6, CIITA, RCBTB1, ROGDI, RPS3A, SH2D6, JSRP1, BCL2L12, EIF4E, VCP, CPS1, LTB4R, TMEM143, DNALI1, RPL41, DYNC2H1, PPIL6, POFUT3, RAB43, VPS52, USP20, WDFY4, UQCRHL, RESF1, TTLL3, FDPS, KTN1, CCR10, SAPCD1, TXNDC11, IL17RC, B3GNT2, KLHL6, VAV1, TAP2, ATPAF2, PINLYP, PQBP1, SLC16A11, HMGB3, TGFB1I1, RAD9A, MED12, CFAP298, STOML1, TCERG1, SERPINB1, TMPPE, SEZ6L2, SNRPD2, APEX1, MMAA, AP1G2, UCHL5, CHTF18, TMUB2, RAB26, LGALSL, NR1H3, PPP4C, ITSN2, IKBIP, CEP104, ALKBH4, RIGI, BCL2L1, RAD51D, TMEM25, WDR70, SLC25A25, FAM177B, TLR3, NKTR, MNX1, MUS81, NPM1, TMEM144, SLAIN2, DMTF1, APRT, LRR1, DUS2, SIGLEC10, POLR3F, LAIR1, GNB2, AMY2B, SNRPA1, FBXO38, GIT2, SAR1B, SCAP, PSMA3, MAP3K5, MIEN1, NEO1, ZSCAN25, ACSL6, DNAAF3, FXYD1, ITPA, NAPA, CNN2, PARK7, MSH5, PAPOLG, ACAP3, ARGLU1, SZT2, RPL23, CDRT4, NUCLEOLIN, CCDC80, SEMA6B, NEURL4, TMEM70, BRD10, RBM39, MARF1, BMAL1, IRF7, RAB3IP, THOP1, ANKMY1, LSM1, D2HGDH, EIF6, RAB11A, TEDC1, SRRM2, E2F6, SMPD4, CD247, DDX51, TIMM23B, MEGF6, UBN2, RGS12, LRRC20, ITPRID2, ASCC2, TBP, NPC1, TCIRG1, PTRHD1, SCHIP1, OAZ1, CD151, G6PD, POC5, ATAD3A, KIN, KLRD1, METTL16, MAD1L1, TENT5A, CCNH, PTP4A1, MAP3K8, MAPK1, COX5A, BIN3, ATP7A, PTGES3L-AARSD1, HIRIP3, SERPINF1, CUTA, ASAP3, C17orf75, MYO18A, PLD2, STN1, PDE6G, TMEM45B, PRR5, EDN3, ZFP62, ATG2A, POLG, QRICH1, PTDSS1, AAMP, PKMYT1, SSH2, ZMYM1, DNAAF9, TBC1D2, INTS8, ERLIN1, OCIAD2, MRPL42, ACSF3, ACSM3, DNA2, ACTN4, RCE1, MRPL51, EBPL, ZMYM2, NAT14, TMBIM4, C7, MYO6, YLPM1, UBE2K, BEND5, SNRPA, NPRL3, SAA2, GOSR2, ACCS, MYCT1, TGFBI, ADORA1, BEX3, FAM47E, IFI27, PHB2, COL16A1, C2, PTS, RFC1, NLE1, CSF3, MTFP1, ENOSF1, NMNAT3, CHN1, RABEP2, UBE3D, RDX, GPX8, PAK1, MICOS13, DDX31, PLEKHO1, CXXC1, GK5, RRM2, SMARCA4, MATK, PSD4, ZNF253, TUBD1, CEP250, BEND7, ZNF562, EID1, SLC67A2, NFKBIZ, NUCKS1, KLF2, MAP4, CA1, RDH14, THAP4, CD72, TRAF6, PLEKHH1, IARS1, RAC3, COX6C, RBCK1, RABL2A, CLPB, RALB, BCR, CACYBP, COA5, REV1, SDR39U1, DAP3, DDX17, DGCR6, ACTG1, EIF4G2, AGAP3, AP1M2, DHX9, NPIPB4, CARS2, IRX3, ZNF76, DNAJA2, RBBP6, ZC2HC1C, INCENP, THOC2, SETX, EEIG1, AP4M1, SLC60A1, ATP5F1E, MYNN, TMEM191C, BRSK2, CYP26B1, PHB1, ABCF1, SPTBN2, ARAP3, KLRG1, MLXIPL, PLSCR1, NUP85, CNRIP1, MCM3AP, TCTN1, NME7, PET100, HK3, SLC22A11, HYCC1, PPIL3, ARHGEF2, REXO2, KIAA1755, RPA1, LTBP3, TBC1D22A, H2BC11, JPT2, SLU7, PARP9, MAGED4, SETD9, UTY, KRABD4, TRAPPC9, C1S, ATOSA, CLN3, SMAP1, KCNMA1, TRIM47, ATG4D, IL34, LAT, NR2F1, ARHGAP19, ITGA7, MTRF1L, INTS1, RNF111, SEC24D, ELAC1, FOXP2, SARAF, ZNF721, CA5B, YBX3, SNW1, PRPF8, PGAP2, CLPTM1L, RAP1GDS1, DONSON, GARNL3, ZNF34, SYBU, ZNF778, MUC1, POLR2J, PTCH1, TRAPPC12, BCL2L15, ADGRG6, DDX39B, ARL6, CIB2, ARHGAP12, RTN1, SCAMP1, TMEM8B, RANBP3, HSD17B4, DIAPH3, CHD3, SNORC, RAD54L, PTER, RNF34, N4BP1, BAZ1A, RHOU, CTBS, KLHDC2, MFAP2, ECD, CRYAB, MBOAT2, ACTR8, UBXN4, LRCH3, PPT2, SLC38A6, TLR5, KRT40, EIF4G3, ANKZF1, MTARC1, APBB2, PCNT, SYCE1L, SPEG, PRMT5, AVIL, SS18, COMMD3, RAD51, LTBP1, ZNF493, EPS15L1, USP33, TOX4, ACTR3, BBIP1, KICS2, ROBO2, PSMA4, EVA1C, GLB1L, TMEM38B, DMXL1, RFFL, SLC12A4, PCSK4, XPO1, CTTNBP2, GGT5, CENPS-CORT, ZNF316, SLC52A2, SNU13, UGP2, ATF1, ZNF263, MAP3K12, RPS25, APH1A, RWDD1, TEKT5, CATSPERB, NHERF1, PSME3IP1, SYNE1, DGAT1, CLASP2, MPPE1, PELI3, SGSH, ZNF695, HDLBP, RPP14, PTGES2, RPL24, NKD2, TNFRSF10B, MEX3D, NLRP3, LILRB2, DPP3, PTPRU, AKR1C2, ARMC8, NCBP3, KCNMB4, LITAF, ESPN, SAMD3, CPLANE1, GCFC2, TRIM16, MSMO1, SZRD1, PHRF1, HDAC7, POLR3G, LIN37, RETREG2, MED23, FAM216A, ZC3H7A, ASAP1, MYH11, OLFM1, TMEM94, APOO, ZBTB43, USP32, LSM5, KIF1C, RCAN2, APTX, OSGEP, SLC39A3, GRB14, GTF2A2, TMEM52, CDCA8, CHD4, BCAP29, KIAA1549, PPA2, ENTPD6, POLR1H, DAZAP1, TIMP1, MYO1E, PLB1, NOPCHAP1, ZHX3, RNF166, EARS2, ENPEP, MELK, SPAG4, TOGARAM1, HOMER3, YOD1, RECQL5, LUC7L, EIF3J, TMEM182, CEPT1, BTF3L4, ENDOV, OGG1, UBXN6, DUS4L, DALRD3, GLS2, HERC3, IGFL2, CREB3, ZDHHC16, PTGR3, CDC123, SAMD1, ALKBH3, BCOR, MYCBP, SMYD3, SERPINA3, DHRS7B, FLYWCH1, CASTOR1, POT1, PSMD9, PPP1R7, DDIAS, IQSEC2, APLF, PRR14L, C12orf76, MERTK, ARSJ, SMIM15, ATP10D, TMEM51, GATA4, UBA1, SBF2, CEP112, NME2, TIPIN, NT5C, FZR1, NIP7, PSMB10, TMF1, TRMT112, GCLM, TOM1, MICAL1, SNX29, STEAP1B, HOXB2, MRRF, ERGIC2, TMEM39B, REX1BD, MTMR11, RUBCNL, SENP1, LGALS3BP, METTL13, ROBO3, SLC25A39, FASTKD1, SPPL2A, PCDHB11, CTNND1, TAF6, JAZF1, LGALS4, AMPD2, CA11, ZNF544, ECPAS, PCF11, LMO7, EEF1D, MXI1, ZNF846, ATAD2B, PNRC2, DGKA, PSMF1, ZNF764, GMPR2, FAM135A, ANKRD44, TCEA2, IRF3, TBX3, FRYL, PRELID1, GATA3, ABCB8, GPC2, ATP5MC1, DGCR8, POLD2, DNAJC5B, ATG10, S100A8, SNRPG, RPLP0, FAM120A, DEGS2, CES4A, ATP8A1, CTF1, CREM, WDR26, ZNF566, TUT7, LSM14A, POPDC2, KRT6A, HLA-DQA1, DSN1, TSPAN31, VPS35L, FANCG, TMC5, AMN1, COMMD3-BMI1, PMEPA1, ARHGEF18, ERFE, CCNE2, EIF5A2, CYTIP, TXNRD3, RPLP2, R3HDM2, LYSMD2, TRAPPC8, ITM2B, IKBKB, CLK1, GALNT11, SORD, ARL16, C7orf25, EVL, MUC17, REXO1, LCAT, TFPI, UBE2E1, MAB21L4, PDE1B, SHROOM1, PDE6B, TAF4, CDKAL1, TSTD2, HSF2BP, PIGG, IKZF1, CLTC, RPL4, MTA1, PTPRM, UBE2E3, UBXN8, TSN, SLC30A9, WNK2, NAGS, HBD, KCNIP3, KNTC1, LLGL2, ZC3H14, CLN8, TMEM267, CNTROB, C1QTNF12, CLNS1A, TCOF1, IMMT, UBA52, TRIP12, RILP, DKK3, GBP4, KHK, NTAQ1, LARS1, FASN, ERMARD, TNFSF4, RPLP1, ATIC, MIA3, ZNF385A, FUZ, THADA, HLA-DQB1, TNRC6A, TRMT2A, BIRC2, DPM2, TM9SF1, LEMD2, SCAMP4, GDPD1, IFITM2, THAP8, TYMS, SCAPER, CLASRP, WDR46, SLC25A16, ATP5PB, SUGP2, SHANK2, RPS15, RHOT2, ADCY3, SIL1, MTA2, WDR25, ZBP1, ZSCAN5A, CHLSN, GGA2, DPAGT1, ZNF317, NUP205, RAB3GAP1, RNF157, PTBP3, SAAL1, DUS3L, UNC93A, MTAP, ALG2, RASGRP3, ELFN1, NBPF3, ID2, MORC3, UBR5, GLB1, MRPS34, ZNF213, ZFAND5, ZNF189, GDPD5, SERP1, LSAMP, MZT2B, INPPL1, TMEM175, ZCWPW1, HPS3, FHIP1B, NAGK, FMNL2, MAP4K1, HMGB1, GTF2H2, CTDNEP1, HELZ2, FKBP1B, ADAM19, CCDC183, RAB30, UQCC6, AKAP13, CREB3L3, PPM1A, CLSPN, EML2, DGKD, TLE5, MPV17, ZFC3H1, BRME1, ASB1, ALG9, LMBR1L, UBALD2, UBAP1, ZFTRAF1, STYXL1, CDC42EP3, PLA2G4B, ELP2, MRC2, PCBP3, NOP16, CANX, SPTBN5, EXOC7, SAXO4, ZMYM4, DNAAF4, UNKL, VMA12, AHSA1, SUPT4H1, NEDD4L, CROCC, LIME1, RPS11, PLXNB2, HDAC6, CPNE1, SSR3, DISP2, SANBR, AP4E1, CALM2, CMIP, CFAP45, CENPK, TRA2B, BUD31, TBC1D13, ARPC1B, DNPEP, TSPAN7, MTOR, MMEL1, PIP4P2, CADPS2, RELL2, PRRT1, RGPD5, STX16, LIG1, PLAT, JAM3, DDX10, PPME1, SPCS2, CASP6, ANXA3, CASP1, ELOB, ZNF90, IMP4, CCDC174, RPL36A, COMMD9, PHF23, POLR3H, RAB15, METAP1, NPC2, TBC1D17, BANF1, ALDH4A1, FAM133B, SEC31B, ITGB5, ERVK3-1, DTX2, SMN2, VEGFB, DNAAF19, ARID2, SH3BP4, IPPK, MMP24OS, SLC36A4, EEF1A1, NT5C3A, ACOX3, FLT3LG, FZD10, STAC3, UACA, MDH2, UTP6, BIRC7, TRAPPC1, LRMDA, CASK, MIOS, CCDC150, KIFAP3, CEP89, NRP1, UAP1L1, VARS2, SUDS3, MPDZ, FAM76B, SENP6, KIAA0930, HGS, ARL6IP6, PSME2, CEP192, TTC8, FAM193B, ZNF414, ACR, NFYB, TFAP2A, CDK5RAP1, THOC3, EMID1, ALDH16A1, UBE2L5, HNRNPL, BPTF, POU2F3, CHCHD3, CHEK2, SCMH1, MRPL47, TFPT, LRRC28, MARK3, RNF19B, RPGRIP1L, DNAJC22, COX17, ZNF438, DYRK1B, TAF1C, BRIX1, HNRNPH1, SLC25A29, RIBC1, CCR6, LILRB3, MNMIP1, SEC63, NFXL1, ATP6V0B, SLC11A1, RIOK2, MRPL55, PIK3R4, ATG7, IL21R, NPR2, EXOSC2, PUF60, TLN1, DYNC1I2, PEX1, FAM3A, NAIP, SAP130, CLDN12, SART1, ZNF195, ARMCX2, AMOTL1, PPP1R12A, MTX2, JPT1, CLDN11, DIABLO, RPL10, MBD3, EIF4A1, ARL1, SDHC, SDCBP, SYT8, EXOC1, ZNF646, CTBP1, FUT3, PLK4, IGSF23, TAMALIN, TTF1, AZI2, PIGF, SLC23A3, GTF2IRD1, PLOD2, DDX56, ATP1B3, PLEKHA6, PGAP1, ACSL1, CRYZL1, ANXA5, SPOP, CDAN1, HSF4, SF3A1, KAT6B, SNX6, CDCA7L, ERF, GMDS, DENND2B, USP45, COPA, STX10, SDCCAG8, PRDX6, CEP95, SRSF6, CTSB, FANCM, RAI14, NSUN7, CDKN3, UVRAG, CEP57, EDC4, TTC4, CDK16, PAM, HSPA1L, MEOX1, RHBDF1, ZNF75D, TANC1, SCUBE2, LRBA, SLAMF1, DOK3, ABCA2, FXN, SP110, RAB6D, CRELD1, FST, NUBPL, NUDT4B, TPP2, CASP5, PPDPF, TTC39A, ZSCAN2, RRAGB, SRRT, DHRS4, PPP2R3C, ATP13A1, ZSCAN31, SLC38A5, GRP, TAP1, ZNF83, CIAPIN1, BPHL, BIN1, RNASE4, ROM1, BYSL, PARD3, COL6A1, UBXN11, PIGB, GPNMB, SLC7A5, FSD1L, C1orf167, TMUB1, EML1, RAB8A, SYNJ2BP, EMP3, TLK2, ASPH, AMACR, LSR, PLCD1, NCAPH, CPSF6, CXXC5, FKBP11, TMED10, ASCC3, MPI, ZNF219, SRSF5, NENF, TBCD, PCGF1, SH2B2, MAPKAP1, NCOR2, FMNL1, GRINA, BBS2, GSTO2, CFAP69, TOMM40, MECR, UTRN, WWC1, PPRC1, GPS2, ITGB4, SDHB, ANAPC7, NBDY, LILRB1, ARLN, FAABTP, USP14, ZBTB48, ACLY, GMFG, DCAF10, ATP7B, GAR1, EIF5, TAGAP, TAF5L, PRC1, DDX5, DCAF11, RFX7, ITGB2, OTULIN, GPR108, FGFR3, CARD16, RNFT1, FHOD1, ABCC10, CC2D1B, SAP30BP, STARD3, KLC1, CEP76, XIAP, GABRP, EXPH5, HAUS4, USP16, C6orf52, RMP64, COL14A1, KRR1, FYCO1, GMEB2, LRRC75B, TFEC, POLR2M, JMJD8, GABRA2, STX18, PILRA, CDK2, FGFR1, PPP1R18, ABRAXAS1, SULF2, PALB2, STK11, ADAMTS10, TUBB8B, DROSHA, FANCB, CDK13, CDC34, LRSAM1, SEMA6C, MCUR1, MVP, RPS18, NUDT21, ZNF343, GPR157, SH3BGR, ATP5MJ, ZFP69, DMRT2, TATDN1, INTS10, CDK11A, TIMM50, PIWIL4, CLIP1, C19orf25, ZFYVE9, SLC44A2, LRRC37A3, ARHGEF4, GORASP1, MACF1, PPFIBP2, STX1A, F5, LANCL2, MROH6, KYAT1, SH3PXD2A, SMARCA5, ASL, AQR, NONO, TMCC1, NRCAM, SPIDR, NOP2, APEH, UBE4B, LTBP4, PAIP1, BRD1, RFX1, MB, PRXL2C, GALNT10, ANXA13, ADIRF, ZBED1, PHKB, NEK11, M6PR, NDUFA10, KIF23, ADAMDEC1, GSKIP, PXMP4, TMEM14B, CTDP1, SLC5A2, RPL17-C18orf32, MEIS3, ANO9, C5orf22, PHF14, SLC35B1, THEMIS2, CFAP36, MATN2, COBL, ABCB1, RPGR, ST6GALNAC3, C2CD3, OARD1, GRAP2, CCDC90B, POLI, TNFSF12, USF1, OGFOD3, ZDHHC2, SRSF3, RIPOR1, BORCS5, RSRC1, CDH3, DDAH2, TVP23B, H2AZ2, WDR91, CLCC1, SIX5, VEZT, RGS11, SLC25A11, AKAP9, USO1, TLCD3A, CLSTN3, SUPT20H, MTCH2, ZNG1C, KRT7, UBE2Q2, CNTRL, CCNDBP1, CHRD, PXDC1, MTNAP1, IQGAP1, THBS3, CCDC66, LIMA1, DHRSX, NXF3, TRPM4, SPECC1, OPLAH, HELQ, MRPS18B, APLN, TGIF1, PPP1R35, MADD, DIAPH1, BCS1L, MMP2, HELLS, HNF1A, GLIPR1, ANP32A, BAIAP3, COXFA4, PAX8, ZNF852, SCOC, NXPE2, ANGEL2, SLC6A8, LRRC27, MSH6, RNF10, GCNT1, SRSF10, MON1A, RALGDS, APCDD1, GAK, ARL6IP4, EPHA4, NXF1, UQCC1, TMEM167A, CGREF1, SSBP4, PCNX1, ATG16L2, IRF9, ZNF839, ETFDH, DCUN1D2, CHD7, HTT, HECTD1, E2F5, RPAP2, KCTD17, RPL29, GATAD2A, RPS13, KIF15, MPDU1, DNASE1, ADCY4, DDX3Y, ATP1A1, MTMR10, CEP126, WDR48, PTPN2, APOBEC3D, POMT1, ATP5F1C, HSDL2, CFD, POLR1A, BORCS8, LYPLAL1, MRPS28, DNAAF5, PRDM1, BMF, CRYBG2, CFB

Column: npjgenmed201620-s8.xls-Sheet1-Overlap_in_isoform_switching_changes_coding_-_non-coding_between_the_cell_line_and_TCGA_data; npjgenmed201620-s9.xls-Sheet1-Overlap_in_isoform_switching_changes_coding_-_non-coding_between_the_cell_line_and_TCGA_data
Caption: Click here for additional data file
Genes (48): TMEM94, SPIDR, TARBP1, QRICH1, BAIAP3, CWC15, SMN2, NR1H3, MTRR, DIP2A, NT5C3A, PIGB, AGO2, MLXIPL, CCDC66, RILP, DCUN1D2, CLPTM1L, BUD31, FAM193B, PIDD1, SPTBN2, GORASP1, APTX, ANP32A, METTL22, RAD52, TMEM182, UBE2K, DOK1, ECHDC2, GRB14, SHFL, AZI2, UBA6, ANGEL2, SZT2, N4BP1, APIP, TLE3, MRC2, GCFC2, RBBP6, ZNF487, TMEM44, RBM39, DPM2, AKTIP

Column: npjgenmed201620-s13.xls-CuffDiff_Spliced_genes-Unnamed_2
Caption: Click here for additional data file
Genes (276): NDUFS2, RANBP2, ABCC5, DIP2A, NFATC2, RPS14, SEC24C, NRGN, LAMB2, PRPF39, PRPSAP2, RNMT, NOS1AP, RBM12B, ANKFY1, LBR, HMGN4, ANKS3, NOL9, TNFAIP2, PLXNB2, CWC15, EXOC6, NAMPT, RGS19, GPSM1, ZSCAN20, LUC7L3, CARD19, SHLD1, RBMS1, FEZ2, EFCAB14, SYVN1, BRSK1, OPN3, MAPK8, ZMYND8, NOTUM, ARHGEF26, CREB1, ECHDC1, CSRP1, GRHL1, CSNK1E, PPIE, CRYBG3, HERC5, ABHD3, N4BP2L2, ING1, TLE3, ARHGEF9, TPCN2, UGGT2, TEX30, SAMD4B, HEMK1, ZFAND5, CLEC16A, RBM5, LARP1, OTUD5, NUP98, KMT2D, RPF2, DISP2, DHODH, NDOR1, MLPH, RAB28, WDR54, CPNE2, FLNA, FAM117B, IQCE, EXD3, ASAP1, ZNF544, EIF4A2, HLTF, ARAP1, PPP3CB, INF2, CHD5, DNAAF2, NEMP1, ACYP1, TSPAN9, MIER2, HTT, MLH3, KDM6B, EGLN1, USF2, MISO1, SYTL4, EXOSC1, TNRC18, LTBP4, DICER1, POLE3, MKI67, ZNF445, LPCAT4, SLC1A4, NPDC1, RBM6, KANK1, EXOC1, REEP4, B4GALT7, BRWD1, GBA1, IGSF3, HSPBP1, DENND1A, CNTRL, FMNL2, HYKK, SLC18B1, SRSF1, ENGASE, RASGEF1A, RBBP5, RPS15, CSNK2A1, BICD2, GTF3C5, ZNF316, DFFA, ZNF823, C2CD2, MARCHF5, CDCA7, ZNF18, UNC13A, DPY19L1, SEC31A, FBRS, ZNF83, TBC1D23, LIFR, RETREG3, SLC25A28, PDCD10, CENPE, PHTF2, MAL2, WAPL, MACF1, INPPL1, TRIM4, ADAR, ZNF480, TASOR, UGDH, STAT2, HSPH1, ARHGAP11A, SYNJ2, ZFYVE16, EIF2AK2, SAC3D1, DLG3, USP36, TRA2A, MSI2, FLNC, RCCD1, NDUFA13, SIN3B, DAZAP1, PMP22, CRBN, CA11, CSNK1D, GALE, SETD5, GEMIN5, INTS3, DCUN1D5, FAM3C, DGUOK, RPS7, SERAC1, IFIH1, ATF6, STK36, ABLIM2, BCOR, FADS3, EVI5, TRIM27, ZNF195, SRSF8, BOK, ZDHHC5, OS9, WDR45, TRIM41, ZFAT, PACSIN2, EDEM1, SREBF1, PDS5A, ADGRL1, LMX1B, CTDSP1, LRIF1, ZDHHC16, PANK1, SLC17A9, CHD8, CDCA2, HDAC6, SBF1, HECTD2, ADGRF1, RAD54L2, TMEM41B, RHOC, DDRGK1, PEX5, MELTF, PIP5KL1, LARP1B, RECQL4, EML1, ACTR3B, RBM10, PPP4R3B, SLC29A1, ANKRD10, CD47, KIF2A, MAP4, DUSP3, RPL29, SLC25A13, HMGN3, UBE3B, GTF3C2, PRRC2C, ADAM22, RELCH, PHLDB2, GRAMD1A, ALG1, NUP214, NR4A1, BCLAF1, KHNYN, OSBPL7, ZSCAN25, CDK5R1, RANGRF, EEF1B2, ABTB1, NSMF, CELF1, RPL9, YJU2B, SLC38A12, SPEN, MAGED1, CASK, OCEL1, USP32, ARHGEF7, ST3GAL1, ASIC1, WDFY2, RELA, GTF2I, TGFBRAP1

Column: npjgenmed201620-s13.xls-CuffDiff_Diff_CDS-Unnamed_2
Caption: Click here for additional data file
Genes (83): RBM10, AGFG2, ISCU, DDRGK1, HMGCL, PHTF2, SAP30BP, UNC13A, HMGN3, PFKFB3, EXOSC10, SHLD1, ORC3, EIF4A2, REEP4, YDJC, METTL17, LRIF1, FAM120B, PIP4P2, STAT2, ANKH, FBXO38, UGP2, ACYP1, PPP4R3B, PPP5C, WIZ, EXOSC1, EXD3, NEMP1, SIN3B, ARHGAP33, MAP3K8, PHKA1, DNAAF2, SYTL3, PPP3CB, ADAM22, IKBIP, POM121C, FAM117B, MAP3K3, RPL21, RETREG3, AUP1, SMARCD3, NIPA1, ASAP1, IGSF3, FLNC, BICD2, ZNF18, KDM2A, RARG, MYO1B, MAP7, ABCC5, KIF23, DLG3, RPL9, MCPH1, DPYSL2, TTYH3, PRDM15, OS9, DGAT2, UIMC1, ABHD3, ZMIZ2, CLK4, NFATC2, HECTD2, TEX30, GTF3C5, RELA, UNG, STK32C, NR4A1, ACTR3B, MXI1, MSL1, GOLGA4

Column: npjgenmed201620-s13.xls-CuffDiff_Diff_Promoter-Unnamed_2
Caption: Click here for additional data file
Genes (62): GATA6, ADORA1, NOL8, HEG1, EXOG, NSD1, P4HA1, STK32C, LPCAT1, PRDM15, CBX2, DEDD2, NIPA1, EXOC2, HGH1, DGAT2, SEC14L1, DKC1, PFKFB3, SLC35G1, SRCIN1, CDK20, PBXIP1, ARHGEF3, GRB10, RPTOR, MYO1B, NDUFS2, KIF5C, FAM13B, IKBIP, METAP2, MAP3K8, POM121C, TTYH3, KCNK5, MAP7, PRKAR1B, KDM2A, UNG, CTDSP1, LRIF1, AP5B1, RPL21, KDM5B, TMCC1, SYTL3, DPYSL2, MSANTD2, MLPH, HMGB1, SLC52A3, RARG, NRIP1, TRAF5, POLE3, BCAR1, PLEKHA2, RNF182, ZBTB7A, TXN, NQO2

Column: npjgenmed201620-s13.xls-SE_INC-Unnamed_2
Caption: Click here for additional data file
Genes (749): RPS2, MAX, PPDPF, SRSF2, EVI5, FBXO44, SCOC, GRB7, RNF141, ATXN2L, NAMPT, SLCO4A1, APEH, PREB, PIGH, MMS19, FLNB, CLK4, MARCHF7, PRR13, XPNPEP1, NUF2, GINS1, ZNF451, SMARCD1, UPF3A, CPSF4, PARP4, WDR19, SYNGR2, EIF3M, NUP62CL, YEATS2, ALG13, ARFGAP2, PPP1R26, WSB1, OXR1, C5orf22, THYN1, FHIP2B, TTC17, IST1, CHURC1, ASPH, SNX14, IMPDH1, PAFAH2, SNX6, PPP1R13L, MAP4, CSNK1D, BCL2L2, MYH15, PLA2G12A, PUS1, SLC4A7, TFAM, PER1, PLRG1, RHOBTB3, FGFR1, PARL, HERPUD1, KRT15, ALDOA, PEDS1, TNRC6A, NPDC1, HDAC3, GAPVD1, DHODH, PRSS53, SIX4, DDX59, GNRH1, IARS1, NTMT1, METAP1, CCNB1, EHD2, PSME3IP1, SRSF3, NAP1L1, AKR7A2, NAT10, DIS3, TTC3, FDXR, STYXL1, AVL9, NBR1, NAB1, PAN3, LRP2BP, ZNF76, POLR3A, ANKZF1, SUOX, KIAA1586, SEC11A, UIMC1, KMT5B, MICA, BROX, SREBF1, ARFGAP1, ROBO3, ZMYM5, NOL8, NOP58, KLK7, DHX9, C1orf174, KITLG, NCSTN, LTBP4, UBE3C, ERCC2, MTMR1, SRSF7, RAB25, P4HA2, AP1G2, NPRL3, NSD2, TFIP11, MST1R, DCUN1D4, RANGRF, EIF4B, GOLT1B, ESYT2, C1R, TMEM39A, KIF2C, BCAR1, RLF, EHBP1, LEFTY1, AFG2B, USPL1, ITGA6, SAMD4B, EIF4G2, MRPL45, NADK, FANCD2, TGIF2-RAB5IF, SF1, BLOC1S6, SPG7, ENOPH1, ZNF558, DPH7, PSMD6, HNRNPD, MCM3, NDE1, ELP2, THEM4, RCOR3, COG4, ATG12, FANCA, USP47, TP53BP1, SLC25A12, MKS1, POLL, UBAC2, C18orf32, FYRD1, RACK1, FARSB, MAZ, AXIN1, NDEL1, RNF115, FMNL2, ECT2, NUP50, MSRB3, CNN2, THOC5, CCNL2, HMGCR, CBLC, RMDN1, MRPL9, PPP1R35, JMJD8, ABHD11, AMZ2, PAICS, AP2M1, SLC25A11, ZNF83, SLC25A32, GLUD1, NMRAL1, CCDC50, GALK1, SEL1L3, STAC3, EIF3I, NT5C2, HMGA1, GAK, RFXANK, SPINDOC, TRPT1, TRERF1, CARS1, SREBF2, SURF2, ZSWIM8, ACAP3, HILPDA, ZC3H11A, EFNA2, ZMIZ2, SAT2, RACGAP1, NOP16, RAB17, SMG6, IDS, PRR3, ASB1, RPS6KB2, TAF2, UBP1, UBR3, SLC75A1, TMEM218, UBA2, STARD4, SRRM1, ARHGEF26, MTRFR, SCYL1, SLC12A9, DPH5, NMNAT1, CHD2, GLYR1, SRRM2, SYNE4, ABCC10, SIGIRR, LTAP1, CLK3, SCD, LARP1, DENND5A, DMKN, AP3S1, C1orf116, BTBD10, AGER, CTTN, BPTF, MAPT, NR1D2, PLAUR, TUT4, MDH2, STRAP, TSR3, PIP5K1A, HSF1, HNRNPAB, RBMX, IPO9, MCRS1, TOP3B, RB1CC1, RAP1B, HDAC7, COMMD4, PDS5B, POLE2, WDR73, TOP2B, SPRED2, SERINC5, HMG20B, DDX39A, ZMPSTE24, COX20, SPOCK2, APLP2, DUSP6, ATP13A2, MFF, CEP104, HAUS4, IDH3B, OS9, CLK1, DDB2, YARS1, MIB2, PGPEP1, PRORP, NUP54, PRC1, EHMT2, SMCHD1, FIP1L1, ZDHHC11, RBM39, PPP1R21, LAMA5, OGT, HMCES, GADD45A, GAS6, KLC1, SLC41A1, SRSF6, NUP58, GIT2, MRRF, ANKS6, LRRC23, CNDP2, SMN2, SNX7, SYNRG, CYFIP1, TARBP2, INTS4, LGMN, CDC25B, DHX40, LDLR, GUSB, ANKRD10, ATE1, ITGB1BP1, HIRA, STRN3, SLC26A6, PRR4, ERMP1, GBA2, LARP1B, PKD1, TEP1, POLR2H, AZIN1, UGDH, AK2, WRAP73, CIC, CCNG1, ABRAXAS1, SLC1A1, PPP4C, PPHLN1, CHTOP, DLGAP5, MAPKAP1, MKI67, CTC1, FXR2, BMPR2, PBRM1, CDC50A, NT5C3B, BIRC5, PIP4K2A, SCNN1A, MED30, AP3D1, ANKRD11, ETV1, ISCU, NEIL2, MED13, DHRS3, MDC1, CERS4, YTHDF3, CWC25, IPO8, ARHGEF1, TIAL1, MFGE8, GPBP1, DMTF1, EIF4E, HERPUD2, FAM193B, TIMM8B, CARS2, HACL2, SMG7, ITPRID2, BCLAF1, MAPK8, RALY, KCNE5, PRP4K, PRDX5, HEATR6, FLNA, MIA, LUC7L, POM121, ARHGEF12, CERS5, TMOD4, PPAN-P2RY11, RAB6A, AUP1, RBM33, LTA4H, RAD52, EDRF1, MAGOHB, SP100, PI4KB, PPP1CB, HUWE1, CLDND1, PABPC4, LAMTOR2, IRF3, SLTM, ZSWIM7, BAZ2A, PPP6R2, ITGB3BP, NQO1, DHX30, ASNS, METTL26, CYP24A1, SHKBP1, LZTFL1, PIGG, KAT5, CDCA3, TMEM94, THOC2, ZNF692, ALDH18A1, PRRC2C, SRSF4, HM13, CSDE1, PRPF39, CYP27B1, G3BP2, UPK3B, ODAD2, AP1S3, NGLY1, ETFA, MOSPD1, LRRFIP2, DPP7, CAST, PPP4R1, CENPE, FUBP3, BPNT2, LARGE2, IL18, DAB1, ZNF711, PRELID3A, TBC1D17, CDC42BPB, FOSL1, LUC7L3, MTDH, HARS2, TMC6, TAF15, PRCC, MELK, HTRA2, INPPL1, WAC, MRPL33, WAPL, ARMC10, INPP5F, MMS22L, KLHDC4, SHARPIN, FIGNL1, CEP164, UBE2C, CDK2, RNPS1, TMBIM6, GPATCH4, CENPH, TRNAU1AP, FBRSL1, GABARAP, RPTOR, FAM91A1, ESRP1, DAP3, SIN3B, HNRNPDL, KAT2A, PDXDC1, FLVCR1, BUD23, UAP1, TCOF1, MRPS28, EGLN3, TXNL4A, ATP2C1, RPS24, GEMIN4, PTPRF, RPS9, PFDN6, RPE, GLT8D1, TIMM17B, DNAJC10, POT1, PSMC5, C1orf52, TMF1, LAS1L, MYL6B, EIF2S3, DFFA, HDHD2, CDCP1, PPP6R3, WASHC5, DDX5, CDCA7, ANO9, TMEM223, ARMC1, KIF23, SPIN1, PTBP3, SEC31B, MRPL55, ANKRD37, ZNF394, SLC50A1, RPLP0, ERRFI1, NADSYN1, RBM4B, XPNPEP3, UNC5CL, MLEC, EFNA3, GCN1, YME1L1, LLPH, PYGL, HRAS, EZH2, SLC25A22, OTUD6B, GNB5, PPA2, TNIK, NQO2, MIGA2, RBM12B, ATP5MK, GALE, PRRC2B, THOC3, VARS1, MAPK13, HNRNPH1, IQCB1, TMEM87A, APEX2, GAS2L1, PAM16, TRA2A, CNOT6, NAE1, PICK1, PPP1R42, SLC4A2, ATP5F1B, DNMBP, MFSD12, LSM6, FBXO38, TAMM41, ANXA2, LSM14A, KARS1, GCAT, PPL, CNOT9, SP140, TRA2B, KBTBD2, CPNE1, SNU13, MAPK12, APMAP, FAM135A, MMP14, TMEM120A, XPO1, NDUFS1, CERS2, GP6, ZC3H4, ACIN1, SEC14L2, BECN1, VPS36, FKBP10, ASPSCR1, FHL1, NME4, DDT, HIRIP3, RBPJ, YDJC, GXYLT2, GANAB, ARHGAP12, NTPCR, ANKHD1, PTAFR, RELA, OPA1, FAM241A, SNX2, DIP2A, PLCD3, HNRNPA2B1, SLC25A44, HSF4, ADRM1, EIF4A2, DHX8, ARFIP1, GOLM2, MTF2, LIX1L, TIMP1, H2AZ2, KLHL12, PPP2R5D, KANSL2, FXR1, CDKN2A, HECTD1, SMARCD3, TEX30, SETD5, SLC20A1, EML2, UGP2, COX7A2, ILF3, USP15, ELOVL1, FER, USP19, CAV2, ATR, CEP70, DOCK7, KLF4, MBD1, AP4B1, SLC49A3, SNX25, DALRD3, PPM1M, DNAJB6, SMU1, PROSER2, TPRKB, RPS3A, TCP11L2, PAM, CDK1, UBXN6, NRBP1, SMC4, WDR33, BRD7, CARD8, FNBP1, SUN1, SIDT2, CRIM1, FAM76B, ERI1, BANF1, ALAS1, NMT2, OSR2, NAGLU, ACADM, SLC3A2, PYROXD2, EOLA2, SMN1, CA11, NFIC, RNF181, YTHDF1, IDH3G, POGZ, F3, PPP3CA, MBD2, ACOT8, PHF20L1, EDEM1, VPS29, KHDRBS1, B3GALNT2, DNA2, FUCA2, EME1, FBXO9, TNFSF12-TNFSF13, YIPF1, POC1B, ERCC6L2, GRTP1, MLPH, ZKSCAN7, YTHDC2, ATP2A2, RABL2B, PYCR1, IFT88
